Paper: PMC11853885
Source: Rummagene, which extracts columns of genes from supplementary tables. Genes are given as human symbols even where the study used another organism, and not in the table's order.

Column: cells-14-00303.nxml-Table_2-Gene_Symbol
Genes (45): MNDA SERPINA1 CD5L CCL3L3 CXCL8 FCER1G FPR1 IL1RN TIMP1 SRGN HTRA1 IL1B CCL20 MS4A6E RPL37A CCL3 PI3 RPL35 S100A12 LST1 RBP7 G0S2 AOC1 FABP3 SPINT2 ATP5F1E BCL2A1 CITED2 JUP IER5L PLEK MS4A6A OGN GUCA2A OST4 DENND1B H4C3 CCL4L2 AQP9 CCL4 S100A8 C1orf162 LAIR1 ALOX5AP HPGD
